Paper: PMC10797198
Gene lists read by software from the paper's tables and supplementary files (Rummagene). Names were converted to human gene symbols, whatever the organism studied; row order is not kept.

Column: v1.xml-Table_1-Tregs
Genes (26): F2RL1 IL24 BEND5 P4HA2 IL17A TMEM176A RHBDF1 RPL22L1 SP6 SERPINE1 PDGFB IL33R CSF1 CHST2 RNF43 LTB IL17F SLC2A6 FGL2 NT5E IFIT1 TMEM176B CXCR6 TNIP3 CXCL10 SULF2
